Paper: PMC5084771
Source: Rummagene, which extracts columns of genes from supplementary tables. Genes are given as human symbols even where the study used another organism, and not in the table's order.

Column: JVIM-30-1149.nxml--Disease
Caption: autofluorescent lysosomal storage material within the brain, the retina, and other tissues. Mutations in **1**  Breed distributions of canine NCL‐associated mutationsPPT1TPP1CLN5CLN6MFSD8CLN8CTSDATP13A2
Genes (8): CLN6, MFSD8, ATP13A2, CTSD, TPP1, CLN8, CLN5, PPT1
